Paper: PMC4523227
Source: Rummagene, which extracts columns of genes from supplementary tables. Genes are given as human symbols even where the study used another organism, and not in the table's order.

Column: v1.xml-Table_4-Gene
Genes (16): AKAP12, ARHGEF3, CACNA1C, CREBBP, GLI3, GNG2, GRM1, GRM7, ITPR2, MEF2C, PDE7B, PLA2R1, PLCE1, PLCG2, PLD1, PPP2R5E
